Paper: PMC4906687
Source: Rummagene, which extracts columns of genes from supplementary tables. Genes are given as human symbols even where the study used another organism, and not in the table's order.

Column: 13046_2016_Article_355.nxml--Name
Caption: As there is no sufficient information about the regulatory mechanisms of BEX**4**  Gene expression profile of BEX4-overexpressing CAL27S100A7S100A8S100A7ARSAD2S100A12SPRR1BS100A9SPRR1AMS4A4AIFI6PGLYRP3IL1R1IFI44FABP5PTPRZ1FTH1PLLPSLC6A15PTX3CBX5TMEM156GPRC5BANKRD22LIFPADI3SLITRK6
Genes (31): ANKRD22, BEX1, BEX2, BEX3, BEX4, BEX5, CBX5, FABP5, FTH1, GPRC5B, IFI44, IFI6, IL1R1, LIF, MS4A4A, PADI3, PGLYRP3, PLLP, PTPRZ1, PTX3, RSAD2, S100A12, S100A7, S100A7A, S100A8, S100A9, SLC6A15, SLITRK6, SPRR1A, SPRR1B, TMEM156

Column: 13046_2016_Article_355.nxml--Gene_symbol
Genes (26): ANKRD22, CBX5, FABP5, FTH1, GPRC5B, IFI44, IFI6, IL1R1, LIF, MS4A4A, PADI3, PGLYRP3, PLLP, PTPRZ1, PTX3, RSAD2, S100A12, S100A7, S100A7A, S100A8, S100A9, SLC6A15, SLITRK6, SPRR1A, SPRR1B, TMEM156
